Paper: PMC11395990
Gene lists read by software from the paper's tables and supplementary files (Rummagene). Names were converted to human gene symbols, whatever the organism studied; row order is not kept.

Column: ijms-25-09737.nxml-Table_1-Genes
Genes (5): IL10 IL6 NOS2 STAT1 STAT6
